Source: Rummagene, which extracts columns of genes from supplementary tables. Genes are given as human symbols even where the study used another organism, and not in the table's order.

Genes (226): AASDH, ABI1, ACTR6, ADAM15, AKR1A1, ALG6, ALKBH6, ANAPC1, ANKRD26, ANKRD29, ANXA2, ARIH2, ARMC2, ARV1, ASAP1, ASCC2, ASH1L, ATF7IP2, ATP11A, BCL2L11, BCS1L, BIN1, BRCA1, BZW2, CACNB3, CALU, CAPRIN2, CARD8, CCHCR1, CD44, CDK11B, CENPO, CEP43, CEP70, CHFR, CHTF18, CIB1, CNTNAP3B, COPS4, CRCP, CRPPA, CYRIB, DAG1, DAZAP1, DCLRE1C, DECR2, DENND10, DERL2, DGUOK, DLG1, DMKN, DNM1L, DPM1, DVL1, EEF2KMT, EFHC1, EI24, EIF4A2, ELMO3, ENDOV, ENOSF1, EPB41, ERI3, EXOSC9, FAM135A, FAM169A, FAM178B, FBXW4, FCHSD1, FGFR1, FOXM1, FRMD5, G2E3, GABPA, GOLGA8A, GTF2I, HDAC10, HMGA1, HMGN1, HNRNPA1, HNRNPC, HNRNPM, HPS1, IARS1, IKBKG, INPP1, KAZALD1, KCTD20, KIAA1671, KIF23, KIF24, KIFC3, KLHL23, KTN1, LDLR, LIAS, LIN54, LINS1, LSM14B, LTAP1, MACROH2A1, MARCHF6, MEF2A, METTL26, MLLT10, MPV17, MRPL48, MTCH2, MTHFD1L, MUC1, MYG1, N4BP2L2, NBN, NEURL1B, NFE2L1, NKTR, NLRP1, NMRK1, NOTCH2NLA, NPIPA1, NPRL3, NUP43, OGG1, OPA1, PACRGL, PADI3, PARPBP, PDE9A, PDPK1, PER2, PFDN5, PGAP2, PGAP3, PHACTR4, PHF1, PHGDH, PIGF, PIGN, PIGP, PIGQ, PIH1D1, PILRB, PIP4K2B, PITPNB, PITPNM2, PLAC8, PLAGL1, PLEKHB2, PMM2, PNKP, POLR2G, POLR3B, POMT2, PPIL3, PRMT5, PRUNE1, PTGR1, PYCR1, QKI, RAB6A, RANBP10, REX1BD, RGS11, RGS7, RNF14, RNF145, RPAIN, RPL21, SARNP, SBF2, SEC31A, SEPTIN10, SERGEF, SF1, SGO1, SLC16A5, SLC25A36, SLC25A39, SLC29A2, SLMAP, SMUG1, SNX6, SNX7, SOAT1, SPIDR, SPINT1, SPP1, ST7, ST7L, STK3, STRN3, TANGO2, TARDBP, TASOR2, TBCD, TCF3, TCOF1, TFDP1, TMEM14B, TMEM164, TMEM259, TMEM268, TMEM50A, TMEM52B, TMEM87A, TMEM94, TOP6BL, TPD52L2, TRA2A, TTC7A, TXNRD1, U2AF1, UBAP2, UBE2C, UBE2E1, UBE2J2, UEVLD, UNKL, USP15, WASHC2A, WDR62, XRRA1, ZC3H14, ZMYM5, ZNG1E, ZNG1F
Column: can-25-4971_table_s13_suppst13.xlsx-H1806sgPSAT1-MXE_MATS_JC-geneSymbol

Genes (556): A1BG, AAAS, AACS, ABCA2, ABCC5, ABCF3, ABHD17A, ABL2, ABTB1, ACAA1, ACADVL, ACCS, ACTG1, ACTMAP, AGER, AKAP8L, ALDH3B1, ANAPC5, ANKRD13B, ANKRD13D, ANKRD52, ANKRD54, AP1G2, APEX1, AQP3, ARAP1, ARFGAP1, ARGLU1, ARHGAP21, ARHGAP32, ARHGAP33, ARHGDIA, ARHGEF16, ARHGEF18, ARL2, ARL6IP4, ARL8A, ARPC3, ARRDC1, ASAH1, ASXL1, ATF4, ATG16L1, ATOSB, ATXN2L, B4GALNT1, B4GALT3, BAP1, BBS1, BCKDK, BICD2, BRAT1, BRD2, BRD9, BRF1, BSDC1, BTN3A1, C1QTNF6, C1orf159, C1orf174, C2CD2L, C8orf33, CAD, CANT1, CAPN2, CARS1, CARS2, CC2D1B, CCDC125, CCDC24, CCDC28B, CCDC57, CCDC78, CCDC88A, CCDC90B, CCHCR1, CD151, CD274, CD46, CD55, CDC16, CDC40, CDCA3, CDCA7, CDK16, CDK2, CDK5RAP3, CENPT, CENPV, CFAP298, CHD4, CIAO3, CIRBP, CLK1, CLK4, CLN3, CLPP, COMMD4, COMMD7, COQ8A, COX4I1, CPNE1, CPSF1, CREBZF, CSNK1D, CTPS1, CTSA, CTU2, CWC15, CYB5R1, CYBA, DALRD3, DCTN1, DDIT3, DDX17, DDX23, DDX39A, DDX3X, DDX47, DDX5, DDX52, DDX55, DENND5A, DERL2, DGAT1, DGKA, DHPS, DHRS13, DNAJA3, DNAJB12, DNAJB2, DNHD1, DPAGT1, DPF1, DPH7, DPP7, DRG2, DUS1L, DYNLL1, DZIP3, ECM1, EEF1D, EFHC1, EIF3G, EIF4A1, EIF6, EMD, ENOSF1, EPB41L2, EPHA1, EPS8L1, ERBB3, ESRP2, EWSR1, EXOC3, EXOC7, EXOSC8, FAM219B, FAM241B, FAM50A, FASTK, FBRSL1, FBXL6, FBXO9, FBXW5, FBXW7, FCHSD1, FKRP, FLII, FLOT1, FN1, FNBP1L, FRMD5, FTH1, FTSJ1, FUT1, FXR1, FXYD3, FYCO1, GALE, GALT, GBP3, GCDH, GCH1, GDPD3, GET1, GET4, GGNBP2, GIGYF1, GLYCTK, GLYR1, GMIP, GMPPA, GNPTG, GORASP1, GPS1, GPS2, GRHL1, GRINA, GRK2, GSTP1, GTF2H4, GUK1, HARS2, HAUS5, HAX1, HDAC10, HDLBP, HEXD, HIRIP3, HMGN1, HMGN2, HNRNPC, HNRNPH1, HRAS, HSF1, HSPA9, HSPH1, IDH3G, IFRD2, IFT140, IFT172, ILF3, ILKAP, IMP4, IMPDH2, INO80E, INTS11, INTS8, IQCK, IRAK1, IRF3, IRF5, ITGA3, ITSN1, JMJD7-PLA2G4B, KANK1, KAZN, KCNAB3, KIF12, KIFC2, KIZ, KLHDC4, KRI1, KRT15, L3MBTL1, LARGE2, LDLRAP1, LGALS9C, LIN37, LLGL2, LMF2, LMNTD2, LRP1, LRRC51, LSR, LUC7L, MAF1, MAGEA10, MAGEA2B, MAGIX, MAMDC4, MAN2B1, MAPK15, MARS1, MAT2A, MED12, MED13L, METTL25B, MIB2, MIF4GD, MITD1, MLST8, MLX, MOGS, MRPL2, MRPS18A, MSL3, MUS81, MYO9B, NAA10, NAPEPLD, NCK1, NCKAP5L, NDRG4, NDUFB10, NDUFS7, NECAB3, NECAP1, NEIL1, NELFCD, NELFE, NEURL4, NFE2L1, NID2, NKTR, NLRC5, NME4, NOL3, NONO, NOP2, NOP53, NOP56, NPC1, NPEPPS, NPHP1, NPHP4, NPIPA1, NRBP2, NSD1, NSUN5, NT5C3B, NUBP2, NUDT22, NUMA1, NUP54, OGFOD2, OGT, OSBPL2, OSCAR, OXA1L, OXSM, PABIR3, PABPC1, PCYT2, PDCD6, PDZD11, PDZD7, PEX1, PFDN5, PGAP1, PGAP2, PHF19, PHGDH, PIGQ, PIH1D1, PILRB, PIP4P1, PIP5KL1, PLA2G4B, PLPP5, PLXNB2, PNKP, PNPLA2, PNPO, POGZ, POLM, POLR2G, POLR3C, POMGNT1, POMT1, POMT2, PPP1R16A, PPP2R1B, PPP2R2A, PQBP1, PRDM5, PREB, PRICKLE4, PRMT2, PRMT5, PRP4K, PRPF31, PRPF39, PRR14, PRRG2, PSMB10, PSMB4, PSMC1, PSMC3IP, PSME2, PSRC1, PTBP1, PTGR2, PTK7, QARS1, QKI, RAB15, RAB34, RACK1, RANGRF, RAPGEF3, RBBP7, RBM25, RBM3, RBM5, RBM8A, RBMX, RCCD1, REC8, REX1BD, RFNG, RGP1, RGS11, RHBDF1, RHBDF2, RHOT2, RIPOR1, RNASEH2A, RNF167, RNF220, ROMO1, RPAIN, RPGR, RPL10A, RPL13A, RPL17, RPL3, RPS17, RPS27, RPS6KB2, RPS7, RPS9, RRP12, RUFY1, RUSC1, RWDD2B, SAT2, SBF1, SCHIP1, SCRIB, SETD5, SF1, SFI1, SFT2D1, SGK1, SHFL, SHMT2, SIGMAR1, SIRT7, SKIC2, SLC10A3, SLC12A4, SLC25A37, SLC25A39, SLC29A1, SLC2A6, SLC33A2, SLC35H1, SLC4A11, SLC7A6, SMARCD3, SMOX, SMTN, SMYD2, SNRPA1, SNX15, SNX16, SNX27, SPATA20, SPIN3, SPNS2, SPSB3, SREK1, SRRM1, SRSF4, SRSF7, ST3GAL1, STARD3, STARD5, STUB1, STX4, STXBP2, SUGP2, SUN2, SYTL1, SZT2, TAF1D, TBCE, TCEA2, TCF3, TCIRG1, TCOF1, TECR, TEPSIN, TFAP4, THAP7, THBS1, THOC1, THOP1, TIAL1, TIMM17B, TINAGL1, TINF2, TMC6, TMEM184A, TMEM222, TMEM25, TMEM259, TMEM33, TMEM79, TMEM94, TNFRSF25, TNK1, TNS2, TNS3, TONSL, TPP1, TRA2A, TRAPPC2L, TRAPPC6B, TRIM41, TRIP10, TRMT1, TROAP, TRPM7, TSC1, TSLIG2, TSPAN17, TSPAN31, TSPAN4, TSPYL2, TTC14, TUBA1A, TUBA4A, TUBB6, TYMP, U2AF1, UBXN1, UBXN4, ULK3, UNC119, UNC13D, UNC50, UROD, USF2, USP14, VDAC2, VPS13B, VPS13D, VPS28, VPS51, VPS52, WAC, WDR19, WDR24, WDR73, WDR83, WHR1, WWP2, XAB2, XBP1, XPOT, YDJC, YIF1A, YJU2B, ZC3H14, ZFAND1, ZGPAT, ZNF311, ZNF598, ZNF655, ZNF7, ZSCAN25, ZSWIM7, ZWINT
Column: can-25-4971_table_s13_suppst13.xlsx-H1806sgPSAT1-RI_MATS_JC-GeneID

Genes (554): A1BG, AAAS, AACS, ABCA2, ABCC5, ABCF3, ABHD17A, ABL2, ABTB1, ACAA1, ACADVL, ACCS, ACTG1, ACTMAP, AGER, AKAP8L, ALDH3B1, ANAPC5, ANKRD13B, ANKRD13D, ANKRD52, ANKRD54, AP1G2, APEX1, AQP3, ARAP1, ARFGAP1, ARGLU1, ARHGAP21, ARHGAP32, ARHGAP33, ARHGDIA, ARHGEF16, ARHGEF18, ARL2, ARL6IP4, ARL8A, ARPC3, ARRDC1, ASAH1, ASXL1, ATF4, ATG16L1, ATOSB, ATXN2L, B4GALNT1, B4GALT3, BAP1, BBS1, BCKDK, BICD2, BRAT1, BRD2, BRD9, BRF1, BSDC1, BTN3A1, C1QTNF6, C1orf159, C1orf174, C2CD2L, C8orf33, CAD, CANT1, CAPN2, CARS1, CARS2, CC2D1B, CCDC125, CCDC24, CCDC28B, CCDC57, CCDC78, CCDC88A, CCDC90B, CCHCR1, CD151, CD274, CD46, CD55, CDC16, CDC40, CDCA3, CDCA7, CDK16, CDK2, CDK5RAP3, CENPT, CENPV, CFAP298, CHD4, CIAO3, CIRBP, CLK1, CLK4, CLN3, CLPP, COMMD4, COMMD7, COQ8A, COX4I1, CPNE1, CPSF1, CREBZF, CSNK1D, CTPS1, CTSA, CTU2, CWC15, CYB5R1, CYBA, DALRD3, DCTN1, DDIT3, DDX17, DDX23, DDX39A, DDX3X, DDX47, DDX5, DDX52, DDX55, DENND5A, DERL2, DGAT1, DGKA, DHPS, DHRS13, DNAJA3, DNAJB12, DNAJB2, DNHD1, DPAGT1, DPF1, DPH7, DPP7, DRG2, DUS1L, DYNLL1, DZIP3, ECM1, EEF1D, EFHC1, EIF3G, EIF4A1, EIF6, EMD, ENOSF1, EPB41L2, EPHA1, EPS8L1, ERBB3, ESRP2, EWSR1, EXOC3, EXOC7, EXOSC8, FAM219B, FAM241B, FAM50A, FASTK, FBRSL1, FBXL6, FBXO9, FBXW5, FBXW7, FCHSD1, FKRP, FLII, FLOT1, FN1, FNBP1L, FRMD5, FTH1, FTSJ1, FUT1, FXR1, FXYD3, FYCO1, GALE, GALT, GBP3, GCDH, GCH1, GDPD3, GET1, GET4, GGNBP2, GIGYF1, GLYCTK, GLYR1, GMIP, GMPPA, GNPTG, GORASP1, GPS1, GPS2, GRHL1, GRINA, GRK2, GSTP1, GTF2H4, GUK1, HARS2, HAUS5, HAX1, HDAC10, HDLBP, HEXD, HIRIP3, HMGN1, HMGN2, HNRNPC, HNRNPH1, HRAS, HSF1, HSPA9, HSPH1, IDH3G, IFRD2, IFT140, IFT172, ILF3, ILKAP, IMP4, IMPDH2, INO80E, INTS11, INTS8, IQCK, IRAK1, IRF3, IRF5, ITGA3, ITSN1, JMJD7-PLA2G4B, KANK1, KAZN, KCNAB3, KIF12, KIFC2, KIZ, KLHDC4, KRI1, KRT15, L3MBTL1, LARGE2, LDLRAP1, LGALS9C, LIN37, LLGL2, LMF2, LMNTD2, LRP1, LRTOMT, LSR, LUC7L, MAF1, MAGEA10, MAGEA2B, MAGIX, MAMDC4, MAN2B1, MAPK15, MAT2A, MED12, MED13L, METTL25B, MIB2, MIF4GD, MITD1, MLST8, MLX, MOGS, MRPL2, MRPS18A, MSL3, MUS81, MYO9B, NAA10, NAPEPLD, NCK1, NCKAP5L, NDRG4, NDUFB10, NDUFS7, NECAB3, NECAP1, NEIL1, NELFCD, NELFE, NEURL4, NFE2L1, NID2, NKTR, NLRC5, NME4, NOL3, NONO, NOP2, NOP53, NOP56, NPC1, NPEPPS, NPHP1, NPHP4, NPIPA1, NRBP2, NSD1, NSUN5, NT5C3B, NUBP2, NUDT22, NUMA1, NUP54, OGFOD2, OGT, OSBPL2, OSCAR, OXA1L, OXSM, PABIR3, PABPC1, PCYT2, PDCD6, PDZD11, PDZD7, PEX1, PFDN5, PGAP1, PGAP2, PHF19, PHGDH, PIGQ, PIH1D1, PILRB, PIP4P1, PIP5KL1, PLA2G4B, PLPP5, PLXNB2, PNKP, PNPLA2, PNPO, POGZ, POLM, POLR2G, POLR3C, POMGNT1, POMT1, POMT2, PPP1R16A, PPP2R1B, PPP2R2A, PQBP1, PRDM5, PREB, PRICKLE4, PRMT2, PRMT5, PRP4K, PRPF31, PRPF39, PRR14, PRRG2, PSMB10, PSMB4, PSMC1, PSMC3IP, PSME2, PSRC1, PTBP1, PTGR2, PTK7, QKI, RAB15, RAB34, RACK1, RANGRF, RAPGEF3, RBBP7, RBM25, RBM3, RBM5, RBM8A, RBMX, RCCD1, REC8, REX1BD, RFNG, RGP1, RGS11, RHBDF1, RHBDF2, RHOT2, RIPOR1, RNASEH2A, RNF167, RNF220, ROMO1, RPAIN, RPGR, RPL10A, RPL13A, RPL17, RPL3, RPS17, RPS27, RPS6KB2, RPS7, RPS9, RRP12, RUFY1, RUSC1, RWDD2B, SAT2, SBF1, SCHIP1, SCRIB, SETD5, SF1, SFI1, SFT2D1, SGK1, SHFL, SHMT2, SIGMAR1, SIRT7, SKIC2, SLC10A3, SLC12A4, SLC25A37, SLC25A39, SLC29A1, SLC2A6, SLC33A2, SLC35H1, SLC4A11, SLC7A6, SMARCD3, SMOX, SMTN, SMYD2, SNRPA1, SNX15, SNX16, SNX27, SPATA20, SPIN3, SPNS2, SPSB3, SREK1, SRRM1, SRSF4, SRSF7, ST3GAL1, STARD3, STARD5, STUB1, STX4, STXBP2, SUGP2, SUN2, SYTL1, SZT2, TAF1D, TBCE, TCEA2, TCF3, TCIRG1, TCOF1, TECR, TEPSIN, TFAP4, THAP7, THBS1, THOC1, THOP1, TIAL1, TIMM17B, TINAGL1, TINF2, TMC6, TMEM184A, TMEM222, TMEM25, TMEM259, TMEM33, TMEM79, TMEM94, TNFRSF25, TNK1, TNS2, TNS3, TONSL, TPP1, TRA2A, TRAPPC2L, TRAPPC6B, TRIM41, TRIP10, TRMT1, TROAP, TRPM7, TSC1, TSLIG2, TSPAN17, TSPAN31, TSPAN4, TSPYL2, TTC14, TUBA1A, TUBA4A, TUBB6, TYMP, U2AF1, UBXN1, UBXN4, ULK3, UNC119, UNC13D, UNC50, UROD, USF2, USP14, VDAC2, VPS13B, VPS13D, VPS28, VPS51, VPS52, WAC, WDR19, WDR24, WDR73, WDR83, WHR1, WWP2, XAB2, XBP1, XPOT, YDJC, YIF1A, YJU2B, ZC3H14, ZFAND1, ZGPAT, ZNF311, ZNF598, ZNF655, ZNF7, ZSCAN25, ZSWIM7, ZWINT
Column: can-25-4971_table_s13_suppst13.xlsx-H1806sgPSAT1-RI_MATS_JC-geneSymbol

Genes (2217): AAK1, AARSD1, AASS, ABCC1, ABCC5, ABCD4, ABHD11, ABI1, ABI2, ABL2, ABLIM1, ABLIM3, ABRAXAS1, ACACA, ACAD10, ACADM, ACADS, ACAP3, ACIN1, ACKR2, ACO1, ACOT9, ACOX3, ACP1, ACSF2, ACSF3, ACTMAP, ACTR10, ACYP1, ACYP2, ADAM15, ADAM8, ADAMTS12, ADAMTSL5, ADAP1, ADARB1, ADARB2, ADCY3, ADCY6, ADCY9, ADD3, ADGRB2, ADGRF1, ADGRG6, ADIRF, ADNP, ADPRH, ADRM1, ADTRP, AFDN, AFF4, AFMID, AFTPH, AGAP3, AGBL5, AGFG2, AGK, AGO1, AGPAT5, AGRN, AHI1, AIFM1, AIFM2, AIMP2, AK2, AKAP11, AKIP1, AKNA, AKR1A1, AKR1E2, ALCAM, ALDH2, ALDOC, ALG13, ALG2, ALG8, ALKBH2, ALKBH8, AMDHD2, AMN1, ANAPC11, ANAPC16, ANKAR, ANKFY1, ANKLE2, ANKMY1, ANKRD10, ANKRD13A, ANKRD13D, ANKRD28, ANKS1A, ANKS3, ANLN, ANO6, ANTKMT, ANXA2, ANXA6, ANXA8, ANXA8L1, AP1G2, AP1M2, AP2M1, AP3D1, AP3M1, AP3S1, AP4M1, AP5Z1, APH1A, API5, APLP2, APP, APRT, APTX, ARAP1, ARAP2, ARAP3, ARB2A, ARFGAP1, ARFGAP2, ARGLU1, ARHGAP10, ARHGAP12, ARHGAP17, ARHGAP32, ARHGEF1, ARHGEF19, ARHGEF7, ARID1B, ARID4B, ARIH2, ARK2N, ARL13B, ARL16, ARL2, ARL4A, ARMC10, ARMC6, ARMC8, ARPC1B, ARPP19, ARRB2, ARV1, ARVCF, ASAP1, ASAP2, ASB1, ASB13, ASB8, ASCC1, ASCC2, ASNS, ASPH, ASXL1, ATAD3A, ATE1, ATG12, ATG13, ATG16L1, ATG4A, ATG9A, ATP10D, ATP11A, ATP13A3, ATP2C2, ATP5F1C, ATP5MF, ATP5MG, ATP5MJ, ATP5MK, ATP6V0B, ATP6V0D1, ATP9B, ATPSCKMT, ATRX, ATXN2, ATXN2L, AUP1, AURKAIP1, AXIN1, AXIN2, AZIN1, B4GALNT1, B4GALT1, B4GALT3, B4GALT4, BABAM2, BAG1, BANF1, BAZ2B, BBIP1, BBS1, BCAP29, BCAP31, BCAT1, BCAT2, BCHE, BCL2L12, BCL2L13, BCL2L2, BCL9L, BCLAF1, BDH1, BECN1, BFAR, BIN3, BIVM, BLM, BLOC1S1, BLOC1S5, BLTP1, BMAL2, BMP2K, BNIP2, BOK, BORA, BPNT2, BPTF, BRAF, BRAP, BRCA1, BRCA2, BRD2, BRD8, BRD9, BRF1, BRIP1, BRMS1, BROX, BRPF1, BRPF3, BRSK2, BSDC1, BSPRY, BTBD1, BTBD10, BTBD3, BTN2A1, BTN3A2, BUD23, BUD31, BYSL, C11orf58, C12orf75, C1RL, C1orf159, C20orf96, C22orf39, C2CD5, C4orf36, C5orf22, C5orf34, C6orf136, C8orf58, C9orf85, CABIN1, CALCOCO1, CALD1, CALHM2, CALM1, CALM2, CALU, CAMK1, CAMLG, CAMTA1, CANT1, CAP2, CAPRIN2, CARD11, CARD16, CARD19, CARD8, CARM1, CARNMT1, CARS1, CASP1, CASP7, CBFA2T3, CBR4, CBS, CC2D1B, CCAR1, CCDC112, CCDC138, CCDC15, CCDC150, CCDC18, CCDC191, CCDC25, CCDC32, CCDC78, CCDC82, CCDC88B, CCDC90B, CCDC91, CCDC9B, CCHCR1, CCM2, CCNDBP1, CCNL2, CCNT1, CD151, CD164, CD44, CD46, CD47, CD55, CD59, CD74, CDC14B, CDC27, CDC42, CDC42EP1, CDC45, CDCA7, CDIN1, CDIPT, CDK11B, CDK12, CDK16, CDK5RAP1, CDK5RAP2, CDK8, CDKAL1, CEACAM19, CELF1, CENATAC, CENPA, CENPE, CENPH, CENPI, CENPK, CENPP, CENPS-CORT, CENPX, CEP126, CEP131, CEP164, CEP192, CEP250, CEP43, CEP57L1, CEP63, CEP78, CERCAM, CERS4, CERS5, CFAP119, CFAP20DC, CFAP410, CFAP44, CFDP1, CGRRF1, CHD1L, CHD6, CHEK2, CHFR, CHORDC1, CHRM3, CHTF18, CHURC1, CIAO3, CIT, CKAP2L, CLASP2, CLCN2, CLCN3, CLDND1, CLEC2D, CLHC1, CLIP1, CLIP2, CLK1, CLK3, CLK4, CLMB, CLN3, CLNS1A, CLSPN, CLSTN1, CMC2, CMTM7, CNOT1, CNOT6, CNST, CNTNAP3B, CNTNAP4, COA1, COA8, COASY, COBLL1, COL13A1, COL17A1, COL18A1, COL4A5, COMMD4, COMMD9, COP1, COPB2, COPS3, COPS5, COPS7A, COPS8, COPZ1, COPZ2, COQ2, COX16, COX20, CPLANE1, CPNE1, CPNE2, CPNE7, CPSF2, CPSF7, CPTP, CRCP, CREBBP, CRELD1, CRIM1, CRTC1, CRYBG3, CRYZ, CS, CSAG1, CSGALNACT2, CSMD1, CSNK1D, CSNK1E, CSNK2A1, CSNK2A2, CSTPP1, CTBP1, CTBP2, CTC1, CTDSPL2, CTNND1, CTSB, CUL3, CUL7, CXXC5, CYB561A3, CYB561D2, CYB5D2, CYB5R5, CYP2S1, CYRIB, D2HGDH, DAD1, DAG1, DAP3, DAZAP1, DBF4B, DCAF10, DCAF11, DCAF8, DCLRE1B, DCLRE1C, DCXR, DDR1, DDX11, DDX19B, DDX27, DDX31, DDX39A, DDX42, DDX50, DDX55, DEAF1, DEDD, DEGS1, DEMA1, DENND10, DENND4A, DENND4C, DENND5A, DENND6B, DEPDC1, DEPDC1B, DERA, DERL1, DERL2, DESI2, DET1, DEXI, DFFA, DGKA, DGKD, DGKQ, DGKZ, DGLUCY, DGUOK, DHRS11, DHX34, DHX37, DHX8, DIABLO, DIP2B, DIS3, DLD, DLG1, DMAC2L, DMKN, DMPK, DMTF1, DMTN, DMWD, DNA2, DNAH14, DNAH2, DNAH8, DNAJB14, DNAJC19, DNAJC21, DNAJC24, DNAJC5, DNAJC7, DNAJC8, DNM1L, DNM2, DOLPP1, DONSON, DPAGT1, DPCD, DPF2, DPH2, DPH7, DPM1, DPP7, DPP8, DPY19L4, DRAM1, DRC4, DROSHA, DSN1, DTNBP1, DTWD1, DUS3L, DUS4L, DYNC1LI2, DYRK1A, E2F6, EBPL, ECHDC1, EDIL3, EDRF1, EEF1AKMT1, EEF1AKMT2, EEF1D, EEF2KMT, EFEMP1, EFHC1, EFHD2, EGFL7, EHBP1, EHBP1L1, EHMT2, EI24, EIF2AK4, EIF2S2, EIF3H, EIF3M, EIF4A2, EIF4B, EIF4E2, EIF4G1, EIF4G3, ELK1, ELL, ELL2, ELMOD3, ELOC, ELOF1, ELOVL1, ELP2, ELP6, EMC10, EMC8, EMSY, ENAH, ENDOV, ENKD1, ENOSF1, ENTPD6, ENTR1, EP300, EP400, EPB41, EPB41L1, EPB41L2, EPGN, EPHA1, EPHA2, EPN2, EPS15, EPS15L1, EPS8L2, ERBIN, ERCC1, ERCC2, ERCC6, ERF, ERI3, ERICH1, ERP29, ESD, ESPN, ESRP2, ESYT2, ETFA, ETHE1, ETNK2, ETV1, EVI5, EXO1, EXOC3, EXOC7, EXOSC1, EYA3, EZH2, F11R, F3, FAAP20, FADS3, FAM107B, FAM111A, FAM13A, FAM168A, FAM169A, FAM178B, FAM193B, FAM204A, FAM219B, FAM3A, FANCD2, FASTKD1, FASTKD4, FBH1, FBRS, FBRSL1, FBXL16, FBXL4, FBXL6, FBXO22, FBXO25, FBXW11, FCGRT, FCHSD1, FCMR, FCSK, FDPS, FEZ2, FGFR1, FGFR3, FGFR4, FHL1, FHL2, FHOD3, FIBP, FIGNL1, FIP1L1, FIS1, FKBP11, FKBP14, FKBP8, FLNA, FLOT2, FLRT2, FLT3LG, FN1, FNBP1, FNBP4, FOSL1, FOXK2, FOXM1, FOXN3, FPGS, FRMD4A, FRYL, FSD1L, FUBP3, FUT8, FUZ, FXR1, FXYD5, FYRD1, G3BP2, G6PC3, GABRA3, GAK, GALE, GALNT10, GALNT14, GANAB, GAPVD1, GATAD2A, GATC, GBP3, GCAT, GCNT2, GEMIN6, GFM1, GFM2, GFUS, GGCT, GID8, GIGYF2, GINS1, GIT2, GK5, GKAP1, GLB1, GLMP, GLT8D2, GLYR1, GMIP, GMPPA, GNPAT, GNPDA1, GOLGA2, GOLGA3, GOLGA4, GPATCH2, GPBP1, GPR137, GPR153, GPR19, GPS1, GPT2, GRB10, GREB1L, GRIPAP1, GRK2, GRTP1, GSE1, GSK3B, GSS, GSTZ1, GTF2H2C, GTF3C5, GTPBP1, GTSE1, GTSF1, GUCD1, GUK1, GULP1, HACL1, HAGH, HAUS2, HAUS4, HAUS6, HBS1L, HCFC1, HDAC10, HDAC3, HDAC5, HDAC6, HDAC7, HDAC9, HDDC2, HDGF, HDIP1, HDLBP, HEATR5B, HECTD3, HERC3, HERPUD2, HEXIM2, HINFP, HIRIP3, HIVEP1, HLCS, HM13, HMCES, HMG20B, HMGA1, HMGCR, HMGN1, HMOX2, HNMT, HNRNPAB, HNRNPC, HNRNPD, HNRNPDL, HNRNPH1, HNRNPK, HNRNPLL, HNRNPM, HNRNPR, HOXD10, HP1BP3, HPCAL1, HPS3, HPS4, HPS5, HR, HROB, HSDL2, HSF1, HSF4, HUWE1, HYCC1, HYCC2, IARS1, ICE2, IDE, IDH3A, IDI1, IDS, IFNLR1, IFT122, IFT22, IFT46, IFT52, IFT56, IFTAP, IGF2BP2, IGF2BP3, IGFLR1, IGSF1, IKBKB, IKBKE, IKZF5, IL15RA, IL17RC, IL17RE, ILF3, IMPDH1, INAVA, INCENP, INIP, INPP1, INPP5K, INPPL1, INTS14, INTS15, INTS3, INVS, IP6K2, IPO7, IPO8, IQCB1, IQCE, IQSEC1, IQSEC2, IRAK4, IRF3, IRF6, IRX4, IST1, ISYNA1, ITGA3, ITGAE, ITGB1BP1, ITGB3BP, ITGB4, ITGB5, ITGBL1, ITM2C, ITPA, ITPR3, ITPRID2, ITSN1, JARID2, JMJD4, JMJD8, JPT2, KANK2, KANSL2, KATNIP, KAZALD1, KBTBD2, KCNAB2, KCNQ2, KCTD17, KCTD20, KDM1B, KDM5A, KHDRBS1, KIAA0040, KIAA0753, KIAA1191, KIF1C, KIF24, KIF9, KIFC3, KIN, KLC1, KLF6, KLF7, KLF8, KLHDC4, KLHL12, KLHL2, KLHL20, KLHL42, KLHL5, KLHL7, KLHL8, KMT2A, KMT2B, KMT2E, KNSTRN, KRABD4, KRT7, KTN1, KYNU, L2HGDH, L3HYPDH, L3MBTL2, LAMA3, LAMA5, LAMC2, LAMP1, LAMP2, LARP1B, LARP4, LARP4B, LATS1, LBR, LCAT, LCOR, LCORL, LDAF1, LETM2, LETMD1, LGALS3, LGALS8, LGALS9B, LIAS, LIMCH1, LIMK2, LIN37, LIX1L, LLGL2, LMBR1, LMF2, LMLN, LMO7, LNX2, LOC102724594, LOC112694756, LONP1, LONP2, LPCAT4, LPIN1, LPIN3, LRCH3, LRP11, LRP5, LRP8, LRRC28, LRRC37B, LRRC45, LRRC8B, LRRC8D, LRRFIP1, LRRFIP2, LSM14A, LSR, LSS, LTA4H, LTAP1, LTB4R2, LTBP4, LTBR, LUC7L, LUC7L3, LY6E, LYPLA1, LYPLAL1, LYRM1, MACC1, MACF1, MACROH2A1, MAGEA10, MAGEA12, MAGEA2B, MAGOH, MAGOHB, MAIP1, MAN2C1, MANBA, MANEAL, MAOA, MAP1LC3B, MAP2K4, MAP3K6, MAP3K7, MAP4, MAP4K2, MAP4K3, MAP4K4, MAPK11, MAPK12, MAPK15, MAPK1IP1L, MAPK3, MAPK8, MAPKAP1, MAPKAPK5, MARCHF2, MARCHF6, MARCHF7, MARCHF8, MARK2, MARK3, MAVS, MAZ, MBNL1, MBNL3, MBOAT7, MBTD1, MCEE, MCFD2, MCM3, MCM9, MCMBP, MCOLN3, MCRIP1, MCRIP2, MCUR1, MDFI, MDM2, MDN1, MEAF6, MEAK7, MECP2, MECR, MED13, MED13L, MED14, MED15, MED16, MED30, MEF2D, MEGF8, MEIOC, MELK, MELTF, MEMO1, METTL1, METTL13, METTL15, METTL21A, METTL22, METTL23, METTL26, METTL8, MFAP2, MFF, MFN2, MFSD1, MFSD12, MGAT1, MIA2, MIB2, MICALL2, MICOS10, MICU1, MIMS1, MINDY2, MIOS, MKI67, MKNK1, MKNK2, MKS1, MLEC, MLLT10, MLLT6, MLPH, MLX, MMAB, MMS19, MMS22L, MNMIP1, MOB3A, MOGS, MOK, MORF4L2, MORN1, MOSPD1, MOV10, MPDU1, MPHOSPH9, MPND, MPP3, MPPE1, MPRIP, MPV17, MPZL1, MRI1, MROH1, MROH6, MRPL2, MRPL22, MRPL48, MRPL52, MRPL55, MRPL9, MRPS10, MRPS28, MRPS5, MRRF, MRS2, MSANTD2, MSL3, MSLN, MST1R, MTA1, MTA3, MTCH2, MTDH, MTERF4, MTMR14, MTMR2, MTMR3, MTRF1, MTRFR, MTRR, MTSS2, MTURN, MTX3, MUTYH, MXRA7, MYCBP2, MYEF2, MYL6, MYL9, MYNN, MYO6, MYO9B, N4BP2L2, NAA16, NAA60, NAB1, NADK, NADSYN1, NAF1, NAGK, NALCN, NAP1L1, NAP1L4, NAPA, NAPRT, NARS2, NASP, NAXD, NBN, NBPF1, NBPF14, NBPF15, NBPF8, NCBP3, NCK2, NCOA2, NCOR1, NCOR2, NDE1, NDEL1, NDUFA11, NDUFA12, NDUFA3, NDUFA5, NDUFAF1, NDUFAF2, NDUFAF5, NDUFAF7, NDUFB6, NDUFS1, NDUFS4, NECAP2, NEDD4L, NEDD8, NEK1, NEK11, NEK3, NEMP1, NFAT5, NFATC2IP, NFATC3, NFE2L1, NFIX, NFKB1, NFU1, NFYA, NGLY1, NHERF1, NHLRC3, NID2, NIN, NIPA1, NIPA2, NIT2, NKAPD1, NKTR, NLN, NLRP1, NME1-NME2, NMRAL1, NONO, NOP56, NOSIP, NPIPA1, NPL, NPM3, NPRL3, NQO1, NQO2, NR1H3, NR2C2, NRDC, NRG1, NRIP1, NRSN2, NSD2, NSMCE1, NSMCE2, NSMF, NSUN2, NT5C, NT5C2, NT5C3B, NTAQ1, NTMT1, NUBP2, NUCB2, NUDT3, NUDT5, NUMA1, NUMB, NUP160, NUP50, NUP54, NUP62, NUP85, NUP88, NUP98, OARD1, OBSCN, OCEL1, OCIAD1, OCIAD2, ODF2, ODF2L, ODR4, OGA, OIP5, OPA1, OPTN, OR51B5, ORC2, OSBPL2, OSBPL9, OSTF1, OSTM1, OXSR1, PABPC1L, PABPC4, PACC1, PACRGL, PACS1, PAICS, PAK4, PALLD, PAM, PAN3, PANX2, PAPLN, PAQR3, PAQR6, PARD3, PARD6B, PARPBP, PASK, PAXIP1, PBDC1, PBRM1, PBX1, PBX3, PCBP2, PCBP4, PCDHGC3, PCED1A, PCK2, PCM1, PCNX3, PCNX4, PCYT2, PDCD6, PDGFA, PDK1, PDLIM7, PDPR, PDXK, PDZD11, PEMT, PER2, PET100, PFAS, PFDN5, PGAP1, PGAP2, PGAP6, PGM3, PGPEP1, PHACTR4, PHB1, PHB2, PHC1, PHC2, PHF14, PHF19, PHGDH, PHKA2, PHLDB1, PHLDB3, PHOSPHO2, PHPT1, PHTF1, PHTF2, PI4KA, PICALM, PIF1, PIGF, PIGH, PIGK, PIGN, PIGP, PIGQ, PIGT, PIGU, PIK3C2A, PILRB, PIMREG, PINX1, PIR, PKD1, PKM, PKP4, PLA2G12A, PLA2G4B, PLAC8, PLAG1, PLAGL1, PLBD2, PLCD3, PLCXD1, PLD3, PLEC, PLEKHA1, PLEKHA4, PLEKHA6, PLEKHA7, PLEKHB2, PLEKHH3, PLEKHM2, PLEKHN1, PLK3, PLSCR3, PLXNB3, PMM1, PMPCB, PNPLA6, PNPO, POC5, POFUT2, POGZ, POLB, POLD1, POLDIP3, POLG, POLH, POLL, POLM, POLR1D, POLR2D, POLR2F, POLR2G, POLR2J3, POLR3C, POLRMT, POM121, POMT1, POMT2, POR, PORCN, POTEE, PPA2, PPARA, PPDPF, PPFIA1, PPFIBP1, PPHLN1, PPIA, PPIL3, PPL, PPOX, PPP1CA, PPP1R12A, PPP1R12B, PPP1R12C, PPP1R21, PPP1R37, PPP1R7, PPP2R1B, PPP2R3A, PPP2R5A, PPP2R5C, PPP3CA, PPP4C, PPP4R1, PPP4R3B, PPP6R3, PPT1, PPWD1, PRC1, PRDM8, PRDX5, PREB, PRELID2, PRH1, PRKAA1, PRKAB1, PRKAG1, PRKAR1A, PRKAR2A, PRKD2, PRKRIP1, PRMT1, PRMT2, PRMT7, PRORP, PRP4K, PRPF18, PRPF3, PRPF39, PRPSAP2, PRR11, PRR12, PRR14, PRR3, PRR5, PRRC2A, PRRC2C, PRSS3, PRUNE1, PSAT1, PSMA4, PSMB3, PSMC5, PSMD13, PSMD9, PSME3IP1, PSMG1, PSMG4, PSPH, PTAR1, PTBP3, PTCH1, PTGES, PTGR2, PTK2, PTPA, PTPN12, PTPN20, PTPN3, PTPN6, PTPRE, PTPRR, PTPRS, PTRH1, PTRH2, PUM1, PUS1, PUS7, PXN, PYCR1, PYCR2, PYCR3, QDPR, QKI, QTRT1, QTRT2, R3HCC1L, R3HDM1, RAB1A, RAB25, RAB35, RAB3IP, RAB5IF, RAB6A, RABEP1, RABGAP1L, RABGEF1, RABGGTB, RABL3, RAD1, RAD51AP1, RAD52, RAI14, RALGAPA1, RALGPS2, RALY, RANBP17, RANGAP1, RANGRF, RAP1A, RAP1B, RAP1GDS1, RAPGEF2, RAPGEF6, RASSF1, RASSF7, RASSF8, RBBP6, RBBP8, RBBP8NL, RBCK1, RBFOX2, RBIS, RBKS, RBL1, RBM15, RBM25, RBM28, RBM3, RBM33, RBM39, RBM4, RBM4B, RBM5, RBMS3, RBMXL1, RBSN, RBX1, RCBTB1, RCE1, RDX, RELL2, REPIN1, REPS1, RERE, RESF1, RETREG3, RETSAT, REXO2, RFC1, RFC5, RFX2, RGL3, RGS7, RHOD, RHOQ, RHOT1, RHPN1, RIC8B, RILPL1, RIMKLB, RIN3, RIOK3, RIPK1, RMDN1, RMND1, RMP64, RNF13, RNF144B, RNF146, RNF170, RNF185, RNF217, RNF8, RNLS, RNPEPL1, RNPS1, RO60, ROBO3, RPAIN, RPAP3, RPE, RPGR, RPGRIP1L, RPL17, RPL37A, RPLP0, RPLP2, RPN2, RPP14, RPP38, RPRD1A, RPRD2, RPS15, RPS24, RPS27, RPS3A, RPS5, RPS6KA4, RPS6KB1, RPS6KB2, RPS6KL1, RPS9, RPSA, RPTOR, RPUSD3, RPUSD4, RRBP1, RRN3, RRP7A, RSRC2, RSU1, RTF2, RUFY1, RUFY2, RUFY3, RUNX1, RUSF1, RWDD1, RWDD2B, RWDD3, SACK1A, SAE1, SAMD11, SAMD4A, SAMD4B, SAMD9L, SAP30BP, SAR1B, SARNP, SART3, SAT1, SAT2, SAXO6, SBNO1, SCAMP3, SCAP, SCFD1, SCHIP1, SCMH1, SCRIB, SDHAF2, SDHAF3, SEC11A, SEC11C, SEC13, SEC31A, SELENOF, SELENOT, SEMA3D, SEMA4A, SENP1, SENP7, SEPTIN10, SEPTIN2, SERGEF, SERPINB6, SETD2, SETD5, SF1, SF3B1, SFI1, SFPQ, SFT2D1, SGCE, SGMS1, SGO1, SGSH, SGSM2, SH2B1, SH3GLB2, SHC1, SHMT2, SIL1, SIM2, SIPA1L1, SIPA1L3, SIRT1, SIRT2, SIX4, SIX5, SKA1, SKA2, SKA3, SLC12A4, SLC12A5, SLC12A9, SLC15A2, SLC1A4, SLC24A1, SLC25A10, SLC25A14, SLC25A15, SLC25A19, SLC25A23, SLC25A24, SLC25A29, SLC25A30, SLC25A35, SLC25A36, SLC25A39, SLC26A11, SLC29A2, SLC30A6, SLC33A2, SLC35A5, SLC35B1, SLC35B3, SLC35D4, SLC36A4, SLC37A2, SLC38A1, SLC38A10, SLC38A2, SLC38A6, SLC38A9, SLC39A11, SLC39A13, SLC3A2, SLC45A4, SLC50A1, SLC52A2, SLC5A6, SLC66A2, SLC6A6, SLC6A9, SLC71A2, SLC7A6, SLCO4A1, SLFN12, SLFN5, SLIT2, SLK, SLMAP, SLTM, SLX9, SMAD2, SMAD5, SMARCA4, SMARCAL1, SMARCC2, SMARCE1, SMC1A, SMC5, SMG5, SMG7, SMIM29, SMIM7, SMN1, SMPD4, SMUG1, SMURF2, SMYD2, SNAP23, SNRNP70, SNRPA1, SNRPB, SNRPE, SNU13, SNUPN, SNX10, SNX11, SNX19, SNX5, SOCS7, SON, SORL1, SOX13, SP140L, SPAG1, SPAG9, SPAST, SPATA20, SPATA7, SPATS2, SPATS2L, SPDL1, SPDYA, SPECC1, SPEN, SPG11, SPG21, SPG7, SPIDR, SPINDOC, SPINT1, SPIRE1, SPNS1, SPOP, SPOPL, SPP1, SPPL3, SPRED2, SPRING1, SPRY4, SPTAN1, SREBF1, SREBF2, SRP14, SRP9, SRPK1, SRPK2, SRRM1, SRRM2, SRRT, SRSF2, SRSF3, SRSF6, SRSF7, SS18, SSH3, SSR1, SSR4, ST7, STAG1, STAG2, STAMBP, STAP2, STARD3NL, STARD4, STAT6, STAU2, STIM2, STING1, STK38L, STK39, STN1, STOML1, STRIP2, STT3A, STX17, STX8, STXBP1, SUGCT, SUGP2, SUGT1, SUMF2, SUN1, SUPV3L1, SUZ12, SYCP2L, SYMPK, SYNE1, SYT14, SYT7, SYTL1, SYTL3, TAF1, TAF1A, TAF2, TAF5, TAF5L, TAF6, TAFAZZIN, TALDO1, TANGO2, TAOK3, TAPBP, TAPT1, TARS3, TASOR2, TATDN1, TATDN3, TAX1BP3, TBC1D23, TBC1D31, TBC1D5, TBCEL, TBL1XR1, TC2N, TCERG1, TCF25, TCF3, TCTN1, TCTN3, TDP1, TEAD2, TELO2, TENT2, TERF1, TERF2, TET2, TEX2, TEX261, TFAM, TFCP2, TFDP1, THADA, THAP1, THAP6, THAP9, THOC5, THRAP3, THRB, THTPA, THUMPD2, TIA1, TIAL1, TIMCC, TIMM23B, TIMM44, TIMM8B, TIMM9, TINAGL1, TJP1, TJP2, TKT, TLE2, TLK1, TLK2, TM2D1, TM4SF1, TM4SF19, TM9SF1, TM9SF4, TMC4, TMC6, TMCC1, TMED5, TMEM106B, TMEM107, TMEM120A, TMEM126B, TMEM131, TMEM141, TMEM14B, TMEM168, TMEM175, TMEM182, TMEM183A, TMEM184A, TMEM185A, TMEM198, TMEM201, TMEM214, TMEM218, TMEM230, TMEM254, TMEM259, TMEM263, TMEM267, TMEM268, TMEM39A, TMEM39B, TMEM50A, TMEM50B, TMEM53, TMEM59, TMEM62, TMEM63B, TMEM79, TMEM87A, TMEM87B, TMEM9B, TMPO, TMPRSS15, TMUB2, TMX2, TMX3, TNC, TNFRSF12A, TNFRSF14, TNFRSF1A, TNIP1, TNIP2, TNK1, TNK2, TNKS, TNRC18, TOGARAM1, TOM1, TOM1L1, TOM1L2, TOP2B, TOP6BL, TOR1AIP2, TP53BP2, TP63, TP73, TPCN1, TPCN2, TPD52L1, TPD52L2, TPM3, TPMT, TPR, TPRA1, TPT1, TRA2A, TRA2B, TRAF3, TRAIP, TRAPPC10, TRAPPC6A, TRERF1, TRIM14, TRIM16, TRIM28, TRIM35, TRIM37, TRIM39, TRIM41, TRIM65, TRIP10, TRIP11, TRIP12, TRMT13, TRMT2B, TRMT61B, TRMU, TRNAU1AP, TRPM4, TSC2, TSC22D2, TSC22D4, TSEN15, TSLIG1, TSPAN14, TSPAN17, TSPAN31, TSPAN4, TSPAN5, TSPAN9, TTBK2, TTC21B, TTC23, TTC3, TTI1, TTLL11, TTLL3, TTLL5, TUBB6, TUBGCP4, TUBGCP6, TUFT1, TUG1, TULP3, TUT1, TUT7, TVP23C-CDRT4, TXNL4A, TXNRD1, TYK2, U2AF1, U2SURP, UAP1L1, UBA2, UBA3, UBA52, UBAC2, UBAP2, UBE2B, UBE2C, UBE2D1, UBE2D2, UBE2E1, UBE2J2, UBE2Q2, UBE2R2, UBE2S, UBE2T, UBE2V1, UBIAD1, UBL7, UBN1, UBOX5, UBR3, UBR7, UBXN11, UBXN6, UCHL1, UCHL3, UCHL5, UFD1, UGP2, ULK3, UNKL, UPP1, UPRT, UQCRB, UQCRH, UROD, USP10, USP15, USP19, USP28, USP3, USP32, USP33, USP36, USP39, USP54, USPL1, VAMP7, VAV2, VCF1, VCPKMT, VDAC2, VDR, VEZT, VIPAS39, VPS13D, VPS26C, VPS29, VPS35L, VPS37A, VPS54, VTA1, VTI1B, WARS1, WASHC2C, WBP1, WDFY3, WDR20, WDR26, WDR35, WDR4, WDR77, WDR90, WIPF2, WNK1, WNK2, WNK4, XIAP, XPA, XPO1, XPO6, XRRA1, YAP1, YARS1, YDJC, YIPF1, YKT6, YLPM1, YTHDC2, YWHAB, ZBED3, ZBTB21, ZBTB7B, ZC3H11A, ZC3H14, ZCCHC10, ZDBF2, ZDHHC16, ZDHHC20, ZDHHC24, ZDHHC5, ZDHHC7, ZER1, ZFAND3, ZFAND5, ZFAND6, ZFR, ZFTA, ZFX, ZKSCAN3, ZKSCAN5, ZKSCAN8, ZNF106, ZNF114, ZNF12, ZNF121, ZNF140, ZNF185, ZNF189, ZNF195, ZNF207, ZNF222, ZNF232, ZNF263, ZNF317, ZNF322, ZNF324B, ZNF329, ZNF33A, ZNF346, ZNF410, ZNF418, ZNF436, ZNF445, ZNF446, ZNF45, ZNF480, ZNF490, ZNF516, ZNF517, ZNF530, ZNF532, ZNF550, ZNF559-ZNF177, ZNF562, ZNF573, ZNF584, ZNF605, ZNF611, ZNF618, ZNF638, ZNF678, ZNF7, ZNF707, ZNF74, ZNF75A, ZNF75D, ZNF772, ZNF774, ZNF778, ZNF791, ZNF808, ZNF84, ZNF880, ZNF91, ZNG1A, ZNG1B, ZNG1E, ZNG1F, ZNRD2, ZSCAN21, ZSCAN32, ZXDC, ZYG11A, ZZEF1
Column: can-25-4971_table_s13_suppst13.xlsx-H1806sgPSAT1-SE_MATS_JC-GeneID

Paper: PMC13669733 (part 9 of 16)
